Paper: PMC8455325
Source: Rummagene, which extracts columns of genes from supplementary tables. Genes are given as human symbols even where the study used another organism, and not in the table's order.

Column: 41397_2021_238_MOESM1_ESM.docx-0-Gene_symbol
Caption: using a custom-designed genotyping Ampliseq On-Demand Panel (Illumina, Inc. San Diego, CA, USA) (Table **S1**)  Table 1S
Genes (17): ABCC1, ABCC2, ABCC3, ABCC4, ABCC5, ABCG1, ABCG2, ADORA2A, ADORA3, AHR, AHRR, DHFR, DNMT1, DNMT3A, MTHFR, SLC19A1, TYMS

Column: 41397_2021_Article_238.nxml--Gene
Caption: 5 or poor response to MTX treatment (n = 9) has been checked (Table **3**)  Distribution of allele frequency of analyzed genes in rheumatoid arthritis patients with good and poor response to MTX treatmentReference variantMTHFRADORA3DNMT1DNMT3AAHRAHRRABCC1ABCC2ABCC3ABCC4ABCC5ABCG1ABCG2SLC19A1
Genes (14): ABCC1, ABCC2, ABCC3, ABCC4, ABCC5, ABCG1, ABCG2, ADORA3, AHR, AHRR, DNMT1, DNMT3A, MTHFR, SLC19A1
